Paper: PMC9097996
Source: Rummagene, which extracts columns of genes from supplementary tables. Genes are given as human symbols even where the study used another organism, and not in the table's order.

Column: pone.0268338.s001.docx-0-
Caption: (DOCX)  Click here for additional data file
Genes (10): HAUS3, SLC4A3, SLC4A9, EDN2, CACNA1A, EDN3, SLC4A1, DR1, GYPA, EDN1
